Gene lists read by software from the paper's tables and supplementary files (Rummagene). Names were converted to human gene symbols, whatever the organism studied; row order is not kept.

Genes (11): PTEN, SMAD3, SQSTM1, GRK5, YTHDF2, ALKBH5, FTO, SLIT3, METTL14, YTHDF1, METTL3
Column: Datasheet1.docx-0-Transcript

Genes (40): GRK6, PARL, SNX11, PREB, IQCH, FYB2, MPV17L2, KCNK17, DEPDC4, CATSPERE, LYPLA2, ABCA13, PAX3, MATCAP2, KCNK13, TIE1, ABTB1, ADRA1D, LRRC63, NKAIN1, GRHL1, PNCK, KCNK2, KCNH4, TEX14, PDIA2, RAB6C, VPS37C, AKAP3, CPNE5, HRK, TOP6BL, ISCA2, FGF7, NPIPB2, PYROXD2, GIMAP5, ARL6IP6, KHK, TUBA4A
Column: Datasheet1.docx-2-Gene_Name

Genes (19): ZNF316, C1QTNF7, FLRT2, FOXC2, LPP, DCHS1, FAT4, SGMS2, PALM2AKAP2, F2R, TASOR, ZBTB21, ROR1, AOC3, MN1, BCL9L, MRAP2, OMD, RNF217
Column: Datasheet1.docx-4-Gene_Name

Paper: PMC13507676
